Paper: PMC12790726 (part 4 of 5)
Gene lists read by software from the paper's tables and supplementary files (Rummagene). Names were converted to human gene symbols, whatever the organism studied; row order is not kept.

Column: mmc5.xlsx-Sheet1-Unnamed_14
Genes (2225): ABCA12, CD47, MRPL40, MXD4, TMEM45B, SERPINF1, NENF, HHAT, HSPB3, CDH1, DKK3, ZNF846, MBNL2, STAT2, CRYBG2, ACOD1, IRF6, NCR1, PPP1R9A, ACTN1, PLD5, SPMIP11, SORCS2, LYPD2, PTPRF, PPP4R1, MUC6, SLC25A45, AP2A2, DDX60, JRKL, ADGRG1, DOCK8, ATP5MJ, CYB561, CAPN1, ENTPD4, FGF1, FSTL1, MUC19, RASL11B, CATSPERQ, TPCN2, TAGLN, KANK4, VPS9D1, MYO9B, SECTM1, RBPJL, ETFRF1, UGT1A1, KRT8, SRM, DENND2D, TNNC1, CAMP, METTL27, JHY, ATP6V0E1, TPM1, LVRN, GSDME, EEF1D, POLR2J2, SHISA4, OCM, TECPR1, PLAAT3, OTX1, TBC1D32, SLC22A13, KHDC1, CD37, CLDN7, PGLYRP2, TCAF2, TSTD1, ENO4, PLSCR3, CASP10, SIGLEC5, GNG11, SLC15A2, SYNGR1, WDR64, TBC1D2, ZYX, PEG10, TESK1, CHAD, GLTPD2, SFMBT1, FUT3, CBLC, SMIM10L1, MTHFSD, GSTO1, WBP1L, SNX2, CYB5R2, MSRB1, SLC35A3, DNAJC30, CCND3, WNT7A, NPL, SYT5, ABCA6, BTN3A2, ASS1, ARL6IP5, PEBP4, TET3, LARGE2, FADS2, MPZL1, COMMD6, GAB2, VEGFB, SLC41A2, TMEM131, ELMO3, CALML5, BFSP2, EML3, RTL6, HOXC9, BMP7, B3GAT3, SH3BGRL2, OR2A7, APOBR, GALT, PLCB2, TRIML1, OAZ3, CBY2, GNA12, ANO6, NLGN3, ANKRD2, SYNPO, GCNT2, ITPRIPL2, DNAI1, BBS9, SLC7A4, SYNJ2, CCR3, VWA3B, KAZALD1, IGFL2, RAB7B, ABCC11, TMPRSS12, OSR2, TMEM144, RBM11, LARP6, C6orf120, ACP5, NUTM2G, CCSER1, FOS, ETFA, ANXA8, LIMA1, AADACL3, CHMP3, PIK3R2, TENT5D, FOXL2, PPFIBP2, LGALS9, MICAL2, SUN2, GLIS3, ELOVL1, TRAM2, SERPINB2, EVI5, SPINK4, SPOCD1, LY6G6C, CLIC3, SLC35D1, ABCC3, APOL6, ACSM6, NSG1, SLC16A5, APPL2, LY6E, TEKT2, HLA-G, GALNT15, SYDE2, ARRDC1, LRRC43, RPL32, C9orf152, QPRT, D2HGDH, SIL1, CCDC88B, CDIPT, MAVS, CORO7, MOB3B, SEPTIN6, KRT14, DECR1, MACF1, PSTPIP2, CMTM6, LIFR, APOBEC3H, TMPRSS7, SERP2, CCDC92, JSRP1, ARHGEF3, ENTREP1, CITED4, HES2, PROSER2, KCNJ15, KAT14, ARMCX6, C1QTNF6, SORBS3, IMPDH1, PDZD2, MARVELD2, STPG3, NHERF2, BCAT2, DCTD, MORC1, LIPG, KIAA1586, RHOC, DIP2C, FAM161B, CCN1, PLK3, NRK, PRSS22, IFNB1, RPL36, IL17D, MYH9, IL19, STK16, FZD5, LNX1, KCNK1, INPP4B, BEST1, RAB11FIP4, TMEM139, CRTAP, TMEM62, GTF2A2, CCDC107, AGRN, PTK2B, GLB1, BLOC1S4, VAX2, CCDC187, PLAAT4, SPMAP1, KRT71, SHTN1, FADS1, DNAJC25-GNG10, LBX2, PDE4D, LSP1, ARMH1, ATP6V0A4, LRRTM2, CBLN3, BANK1, PARVA, CHCHD2, LCN12, RHBG, ABCA9, UQCRQ, ABLIM3, NCCRP1, MAB21L4, EXOC6B, PPP1R3G, CDK5R2, KRT24, RPUSD3, PALLD, TMEM256, SPACA9, GAREM1, PGLS, PLEKHH3, CFAP65, ART4, OPTN, ITGA3, TMC1, CLDN6, RPL37, ATOX1, GOLGA8M, SHROOM2, SNX6, PTPN1, IGLL1, MYH14, LTC4S, MET, HIC1, COX7C, VSTM2L, SNX18, OR52E5, RHBDF2, MYL11, CAPS, ARID3A, MYL6, DAW1, UBE2J1, GJB5, RTL8A, CUX1, ACTA1, FAAP20, PPP1R3D, NAAA, CCND1, SLCO2A1, C19orf67, VAMP5, FLOT2, PLEK2, POTEM, SLC67A1, KHNYN, TRABD2A, TAF11, PTPRU, XAGE2, LRRC61, GABARAPL1, C2orf66, ECHDC2, VIT, CARF, TFCP2L1, USP6NL, ANKRD13A, ARHGEF35, CCDC125, KIF13B, TMC5, CRYZ, SMIM1, CDC42EP4, ZNF19, P2RX6, BEAN1, COL1A2, RPS17, ASPG, CIMAP1B, PEAR1, DNMT1, PLCXD2, CPNE8, BHMT2, ACHE, SYNGR2, CALCOCO1, LIPC, RNF208, ZDHHC12, PLGRKT, STX12, SMIM26, IL17RE, CTBS, ST3GAL6, RWDD2B, GAA, LRPAP1, ALDH1A2, ARHGAP10, SMYD2, FAM9B, TMC4, HOXB4, FAM90A1, KLF8, KLK6, OR8A1, ANXA11, INVS, HYAL3, TMPRSS2, PEX11A, SYNE1, RASGRF1, RAPGEF2, EMB, C1orf210, AP2A1, GBGT1, ASCL2, CCDC120, MYBPC2, RIPPLY3, ATP6V1E1, C1RL, HCFC1R1, CGN, SCARB2, STX7, NPM2, SELENOI, TCEAL9, ARSD, SLC22A5, CDCP1, GRB2, HIC2, MRAS, TCIRG1, TACC2, ZDHHC3, ETHE1, RNF144A, ZNF316, FCGR1A, INF2, ZNG1E, CSAG1, MESP1, COX7B2, CIZ1, KCNE3, THNSL2, PMEL, ALDH4A1, CIDEC, TRAPPC1, LHX4, C4BPB, OR52N5, RPS27, TRIM21, MZT2B, DPRX, CPPED1, STS, DUSP21, NR1H3, ANKIB1, PRSS16, ST6GALNAC2, TPK1, CFAP210, BCAT1, CXCR6, HEMK1, C22orf23, MXRA8, FBN2, PLEKHA2, SEPTIN1, PTCRA, SERINC2, ANXA6, RASSF9, SLC50A1, VGLL4, ADGRF5, CPAMD8, SRL, IGSF9, INSYN2A, CARD14, LRTM1, KRT10, BASP1, SLC18B1, S100A16, SPTLC3, HCAR2, MR1, FBLN2, SLC7A8, TFDP2, GDA, FYB2, LIMK2, PSG5, LRP2, TUFT1, EVA1B, MKRN2OS, DECR2, NXPH3, S100A14, EPHA2, LLGL2, ADH6, ZNF431, PXT1, SYT16, CTXND1, SDK1, XAGE3, MVP, LMX1B, TGM1, ERICH5, CFD, PCSK6, TPCN1, RRAS, RBMS2, TIGAR, MOB3A, TMT1A, NMRK1, MTMR7, PRAP1, SHOC1, FLVCR2, ISL2, ENDOD1, TIRAP, MYORG, PLEKHA6, CATSPERZ, AAK1, ENPEP, NAA11, CLEC19A, NFAT5, ECHDC3, PTCHD1, CHRNB1, ZSCAN31, MIGA1, VPREB3, TMEM150B, GBP3, MTLN, CACNB3, RPS2, FFAR4, CCDC24, CYB5R1, LPAR5, AMOTL2, MAN2B2, CLIP1, TBX4, TAGLN2, DPP7, CTNNAL1, CSF3R, HOXC6, CCDC141, CFAP70, SLC25A23, RNF144B, PDLIM1, RAB1B, ICAM2, GFI1, DYNLT4, MYH15, ATP11B, UBXN11, PPL, S100Z, SMPD1, CROT, NPDC1, S100A13, CAVIN3, CRB3, IAH1, AP5S1, ADH4, RUBCNL, TIMD4, LCAT, SH2D3A, RAC2, LHX2, NR2F2, MICOS13, TMBIM4, C11orf16, PSD4, RIPOR1, SLC25A1, FAM151B, KREMEN2, CSTA, ISM2, PATJ, RPL7A, SERPINE1, PRRG2, CAPS2, ANKRD34A, SRGAP1, CFAP68, GMPR, FAM24B, GPR87, CIMIP5, DGKD, DCAF4L2, PDXK, PLEKHG1, CASTOR1, MYO6, ZG16, PTPN6, LIF, CDA, TMEM25, BMAL1, JOSD2, PLS1, B2M, SPOPL, SUN3, NECTIN4, CDH5, ENC1, ARPIN, LY6G5C, CALD1, TCTA, PERP, S100A11, EFHB, PRSS55, CEP112, HOXB7, MS4A13, RAB6B, TEKT4, LRRC24, MTIF3, ODF2L, C1GALT1C1L, PDZD11, TSSK6, IL7, NACC2, SNAP29, BRI3, SLC22A14, KRT17, IQCJ-SCHIP1, ACER3, RPS19, SOX4, NANOS1, FAH, MCUB, PXN, SHROOM3, CCDC32, HPDL, PIDD1, LMOD3, GABRE, PTGES, XG, PDZD7, NEUROD1, MOXD1, ACSS2, RNASEL, NAPSA, ARHGAP40, PAOX, BIRC3, CLDN3, NUDT18, PLEKHM3, TMEM120A, MINDY2, SLC46A1, GBP2, NDUFB1, AMN, PIK3R3, CYP3A7, ANKRD65, C5AR1, KDELR3, LRG1, SNX12, ZNF284, PROCR, EDNRB, MYLK4, TFF2, CRACDL, ABCB9, ERVMER34-1, ZNF132, PANX3, IFIH1, SPRED2, FUOM, SPDYE2, RIPK4, CLDN34, CFAP107, KRTAP4-1, ABAT, FAM186A, RPL17-C18orf32, TGOLN2, B3GNT3, CLIC5, HAVCR1, ACKR2, ARPC2, ROPN1B, FAM81A, DNAJC4, BAIAP2, B3GNT8, ZNF410, PLEKHG6, WWC1, JPH2, ADGRG3, SNX29, PARP8, MAGEA11, CUEDC1, IQGAP1, TRIO, C17orf113, ZNF280D, SOX15, CCDC81, SLC60A1, RILPL1, SLC52A3, DSC3, MATCAP2, CAST, SETD4, CATIP, WDR5B, SPR, SLC28A3, MEIOSIN, NFKB1, AMOT, SH3YL1, HLCS, ATP10D, NEDD9, ECM1, THRB, UGT1A7, LAD1, NKD2, TMEM53, ADAM15, NECTIN1, ZP3, TSKS, ANXA2, NLRP1, COL17A1, DACT3, BARX2, RHOBTB2, BORCS6, ARSA, IZUMO4, USP2, ADAMTS1, ZBTB4, SLC17A5, MAGEA6, LY6K, PIEZO1, HSD17B1, PRXL2A, EPS8L2, SLC35D2, SYNE4, SEC14L4, PPP3CC, FASN, CLSTN3, ZFYVE21, TMEM179B, SLC39A4, AP1G2, TMSB4Y, GDPD2, KLHL30, HTR1D, VMAC, TRADD, IRF9, ZMAT3, ASAP1, FBXO25, TXN2, TFE3, CCDC69, TSPAN15, PRSS38, PIK3IP1, RAB29, MYO1B, NPPB, IDH2, KLF5, CBX6, COMMD8, EVI2A, WNT7B, CATSPERG, METTL21C, NPAS2, C2orf15, EVI5L, CYLC1, CCKBR, ZNRF3, GPRC5D, MAP2K2, C11orf42, SFN, RGPD1, XCR1, AGR3, UPK2, TPT1, SPNS3, NKIRAS2, ARPC1B, YAP1, HDAC10, LAMTOR4, PROM2, PTPRE, CCNYL1, SLC7A2, HOXC10, ZNF774, DLX4, C19orf47, SPTBN1, KSR1, TMEM14A, TEX26, PEA15, ZBTB38, MYO5B, ADGRL2, ATF5, PPP1R14A, ABCA7, TRPV3, RPS6KB2, PSG8, CYSRT1, CRIM1, ABHD8, PDCD1LG2, CARD18, GUCA1C, DENND3, RNF135, TNFRSF21, TMEM106C, LENG9, NEURL3, GATA2, MCTP2, IRAK2, SETD7, MAPK13, P2RY2, THSD7A, STARD5, ATP6V1C2, VAV1, TST, SYT17, GRAMD2A, LTBR, C12orf75, LYRM9, SERPINB7, ABCF2, NHSL3, ZDHHC24, KRT222, GPAT3, THEM4, STRA8, GSS, COMMD7, PRAF2, NUDT14, SIGLEC14, CRAT, PTPN14, UBE2E2, AOPEP, ANKRD54, SLC25A41, C20orf141, SP140L, PNRC1, TMEM82, CPTP, RAB20, TIMP4, PLAC8, PPM1M, ENO3, TANGO6, OR51I2, FAM25G, EEFSEC, SLC45A4, ABCG2, PERM1, BIN2, YDJC, TK2, RHOU, GDPD3, STK32C, ALDH3B2, ITGBL1, STOML3, RSPH3, CREB3, APOBEC3C, BKGD, TIGD5, EPB41L1, CARD11, RBM47, TNFRSF10C, TBXA2R, MRPL23, SLC4A3, PLOD1, MFSD6L, SULT1B1, PRR23A, SCCPDH, ANGPTL5, SPATA31G1, DHRS12, CEP126, CD86, CDSN, MMP19, CLUL1, AMOTL1, CTIF, CLDN23, KLK8, DYNLRB1, STARD8, PAX9, IL18, CKLF, PLD6, ALDH5A1, RAPGEF1, PPARG, CAPN8, OR51B5, APBA1, HSH2D, CLDN19, PRPH2, CNGA4, TP63, ERP27, CBLN2, OR56A3, PIP5K1C, LAPTM5, RNF207, HRCT1, TRMO, TALDO1, BTBD2, TENM3, MAGEA3, CTAGE1, CLEC2L, TBCA, NUPR2, HIVEP3, SMIM5, GNG10, PCSK1N, BEST3, PHLDA2, SIRPB2, CLCA2, CAMK2G, COL4A1, LMO4, TYSND1, REP15, RASSF2, SYS1, WDR1, TMEM109, TCHH, CYB561A3, AKAP13, GLRB, TNRC18, EFNB1, RPLP1, ANKRD52, HSPG2, PRSS12, ACSF2, DAG1, APOBEC3F, REEP1, ARL11, MOG, AKTIP, MSX1, PLCD3, CREB3L3, KLLN, DIO1, CCDC167, TAOK3, ENKUR, FABP7, FAM186B, PFKP, MYO1D, HS3ST6, SUOX, BCL2L1, CCR1, ASIC1, IFNL1, OXLD1, ZNF114, SIK3, DRC4, CCBE1, DENND5A, DGAT1, IL32, DUSP18, ATP7B, KLK7, RNF128, CEBPD, F3, MPIG6B, MAGI3, MEAK7, ADGRE5, SLC27A6, NUDT8, STIM1, CTDSPL, AP1S1, CBR1, CDK7, GCHFR, ANKRD24, CYB5R3, RIOX2, CRTC3, LACC1, NRG4, COX20, SLC1A3, RPL8, ARHGAP27, TNF, NCK2, SDR42E1, H6PD, LGALS1, CC2D2B, TGM2, ESRP2, HECTD3, SLC12A4, RAD51C, CTF1, RASGRP2, PIP5K1B, IFI6, SOWAHB, CTSH, SELENOM, RPL12, SHISA5, SSPN, APOBEC3D, BTBD19, NF1, PLXNA1, FLNB, YPEL3, MAP1LC3C, ZNF468, UQCRB, CFHR4, HMGCS1, POMGNT1, PDLIM4, PEBP1, TSPYL5, RBBP8NL, MAML2, MYEOV, FIS1, KCNK6, PIWIL3, AGPAT3, TNFSF4, RHOG, C15orf40, NLRP2, NTF4, FCHO2, RP2, ILDR1, ADAMTSL4, RPL29, ACOT4, TMEM254, CDKN1C, PFDN5, PTAFR, RIC1, TNFRSF10A, RNF19B, DYNLRB2, KANK1, PIWIL4, IL1R2, GGT7, GALNT11, TNS4, GUK1, ELF4, AVPR2, ADAMTSL5, TPD52, SLC44A2, PPP1R13L, HOXA1, CIB3, EEF1AKMT3, RNH1, NYX, RPS21, CD151, PWWP3B, MITF, GAMT, SLC30A4, CRPPA, INO80B, FUT1, LMTK1, FOXL2NB, NDUFAF8, SPMIP8, MUC3A, CYB5D2, BAD, CFAP45, KRABD1, LRRFIP1, ADGRL3, TCEAL8, SMUG1, TMEM217, TMEM250, DEMA1, SLITRK1, TRERF1, ABCA4, PITRM1, TPM4, GYS1, NADSYN1, MYCT1, GNRHR, MMP24OS, MPST, ALG1L2, TMA7, TMSB10, PLAC9, MYOF, PHLDB2, SIGIRR, SERPIND1, GNA15, CORO1B, TTN, STARD10, CCDC57, GREB1L, SAMD4A, TSPAN14, PLEKHN1, CHML, GSN, TMEM171, CYS1, MICOS10, SPATA18, ZNF433, SNCG, RNF43, IRS1, RASSF6, ADGRF1, LY6L, HCAR1, PGD, NINJ1, LTK, ARHGAP8, ZBTB45, ST8SIA1, DOCK1, AFAP1L2, MAPK8IP2, SPESP1, TULP4, ZNF385C, AMZ1, SH3BGRL3, TAC4, FAIM, BEND6, CRYBB2, CNTNAP4, CDC25B, RPS28, CAB39L, CDX1, ZNF362, ABHD14B, MUC5B, MYZAP, PKIB, LRRD1, NDUFAF3, HEXB, MMRN2, SUSD1, PPDPF, ASAP3, DNAJC6, C1orf105, TM4SF19, ARL15, MBNL3, PKD2L2, JCAD, TPM2, MARVELD1, ZFP57, SH3KBP1, SLC12A9, TMEM125, TFPI2, FUT6, HRH1, TACSTD2, CAGE1, HEBP2, DHDH, TMEM132A, NRN1L, C22orf31, TCEAL1, PEX16, NABP1, RTN4, RNF167, LRP5, CSTB, SLX1A, VGLL1, ACTG2, ECT2L, TEAD1, NEK6, EBI3, IL21R, TBC1D10B, HBE1, ATP6V1B1, CTNND1, HGSNAT, CD52, TMPRSS13, SNX3, PGAP1, HSD3B1, USP43, UGT1A6, STAT6, OOSP4B, NFIC, ZBTB7C, WFDC2, C19orf12, WNT8B, FBXO2, LPP, TNNT2, PSG7, STK3, DTX4, NRIP1, TUSC1, M1AP, WNT6, TMEM130, MYBPHL, SEPTIN8, NOXO1, SETBP1, PDE6H, FRMD4B, SRSF8, MYO1E, MGAT3, SOD3, CISD3, CST6, RAG1, ZNF704, AJUBA, IL36RN, PIGX, TCEA3, ANKRD7, HYAL1, CLDN16, PDGFA, TMUB1, PLXNB1, EPS15L1, LRRK1, TRIM69, OR8B3, SLC61A1, GPR183, CES4A, TNS3, GATA6, SLPI, MOCS1, HERC6, MED16, MUC1, NDUFA11, MYO18A, TIMP1, ZNF562, ERLN, ZNF524, TNNT3, ADAM8, ARRB1, ARHGAP30, A3GALT2, PTPN3, SPMIP9, DBNDD1, SCAMP2, JUP, SP100, MZT2A, EHBP1, SACK1B, ZNF491, ICAM1, PNPLA2, TMEM266, JADE2, FBXL8, PRRG1, AGPAT1, YBX3, CNGB1, DNAJB13, POTEH, PIK3R1, ZFAT, NOCT, VSTM5, ACTN4, TM7SF2, OPN3, DSG3, GRINA, ARHGAP1, MPZL3, CYTH4, TYMP, RNF7, NMNAT2, GSDMD, YY2, MANSC1, CPT1C, STUB1, MAGEA9B, SPINT1, CCDC51, MOGAT1, RPS3, SLC29A3, TNIP3, MAN2A2, EEF1AKMT1, ATP5F1E, KRT7, GHDC, SUGCT, RARRES1, HERC3, COL12A1, UBE2F, SLC20A2, NEK8, LEPROT, TGFBR3, RETSAT, RSAD2, SPMIP2, PALM3, TAB3, TMEM134, STPG4, SORBS2, PSG4, ARHGAP29, SPTBN5, BTBD10, CDC42SE2, CREG2, PLD1, COX8C, S100A10, ARHGEF5, OLFML1, KRT9, SEMA6D, USP27X, PTGES3L-AARSD1, IFI30, ST6GALNAC1, PCDHA12, FLNA, FAM89A, C16orf86, UBE2D4, MGLL, PEDS1, GARIN1B, CAVIN1, ITGB4, PTGDS, TCF7L2, ACTL10, TEX264, FXYD5, DNAI7, KIFC3, CMTM8, PHACTR2, PAX8, RPLP2, TTLL3, CDH24, TICAM1, CD59, KCNQ4, TP53I3, SIRT2, NKAIN4, ZNF440, PDE1A, KCNH7, UQCR11, MXRA7, MYL7, RAB5B, MST1R, CRACR2B, DMTN, KCNC3, RNF19A, TBC1D9, LGALS3, VILL, RTL10, MIDEAS, ZNF319, TMEM204, HEPHL1, NCF2, PET117, DOCK9, NCOA7, ELAPOR1, MDM2, HECW2, CERS4, PTPMT1, TJP3, CHPF, DUSP14, SLC19A3, GIPC1, ITIH5, PLP2, ELF1, SLC25A37, LRRTM3, AKR7A2, METTL8, NTAN1, MOGS, STK10, CTNNA3, FBXO6, EME2, RBCK1, GPR4, TSPAN1, ANO9, SLC47A2, SMPDL3A, POTEG, F5, CCR10, PTS, NR1I3, RPL34, RTL8B, ACOX1, KLHL29, B4GALNT4, SLC35F1, PRR13, TSPO, RABGGTA, MORC4, CPNE1, RFX1, ITPA, LRCH4, PRSS21, CHN2, GM2A, TUBB6, OR10D3, MFAP5, DNASE1L2, FYB1, SMOC2, FXYD3, TSPYL1, CES2, POLD4, SNX24, FOXJ2, HCAR3, AQP3, GRHL2, PPP2R3A, PML, C6orf132, DYNLT1, NYNRIN, S100A4, FIGNL2, HTATIP2, FOXRED2, NICOL1, MAP1LC3A, HSPB7, CCDC88C, TMEM191B, MYO7A, STON2, XCL1, SOX13, EFEMP1, CDC42EP5, TPRN, NME6, METTL26, FRRS1L, ANKRD44, SLC13A3, TMEM102, ARHGAP28, XPNPEP1, POU4F1, ZPBP, ALOX5, TIMP3, SCUBE3, LAMB3, MAGEB2, BCL2L13, FNDC3B, FCHO1, LMNTD2, ITGAL, PLIN1, FBXW10, CNKSR1, STEAP1B, LAMB1, TMEM191C, ZNF652, SLC27A5, CHADL, VNN2, RPL26, ADCY6, MUC16, BRK1, DENND1B, RHOF, ZNF358, FBXW4, RAB5C, SMCO3, KCNK4, TOMM34, P2RY6, APBB2, ANXA7, NUAK2, CAMK1, TPGS1, GTSF1, OR5P2, ERGIC3, FGD3, EHD2, TEX2, PNMA2, ANXA3, EI24, FCHSD2, SPDYC, CKM, SLC6A4, APEH, TBX2, ISCU, TRAK1, IL6, ADIRF, URGCP, CLU, NDFIP2, CTXN1, PDE4DIP, TNFSF12, PLA2R1, AHNAK, BCAM, OVGP1, TRIM29, ZFX, ZNF783, RPS11, RPS6KA3, CERCAM, PHF20, TP53INP1, FLT3LG, CYGB, PPCS, CLDN4, CFAP57, KRT18, DQX1, CMYA5, CPVL, SLC6A16, TMEM31, PALM2AKAP2, ANO7, MICALL1, CASQ2, FUT4, PGGHG, TACR2, UROS, WWC3, MMP14, TAC3, SLC11A2, TOR4A, ZNF772, UPK1B, SLC12A3, LDHAL6A, NCAM2, SHD, SLC7A7, BRDT, APOL2, BFSP1, TMPPE, RAB36, PAGE4, SH3GL3, GPD1L, SFXN3, SLC35F6, ACAA1, CCL28, RPSA, TAP1, ITSN1, HBG2, SCHIP1, BBOF1, HUNK, MARVELD3, COTL1, DCST2, EPN3, PLXNA2, GCSH, IDS, NCKAP5L, UEVLD, LRFN1, RAB25, CLDN2, C3orf62, HYI, ANAPC13, PRTN3, TPD52L1, OLR1, UCP2, COL4A2, OTUB1, RFX5, TAPBP, ATF7, C10orf90, PYHIN1, TRPM6, SEMA6A, HSPB1, UQCR10, GARIN5A, KDM6B, CYP8B1, CLDN11, AFAP1L1, WLS, CD6, TMEM106A, TP53TG5, BCO1, ITGA2, NSMCE1, WNT10A, BLOC1S2, PEX11B, EEF1A2, ATP6AP1, FOLR1, ADK, ABCC2, OR8D1, RASA1, PDGFB, BICDL2, AP4E1, DSTN, KLF6, PHPT1, PDE6A, POGK, SPDYE6, ZNF850, IL5, ANKHD1-EIF4EBP3, ZC3HAV1L, GPR37L1, WNT4, TOMM7, PHYH, ACP2, DRC12, PRICKLE3, TBC1D17, ZSCAN30, TMBIM1, PPM1K, CDYL2, CATSPERD, IQCN, ROR2, S1PR2, NACAD, TNS1, MAL2, PSG2, KRT3, MAOA, FBXL18, LAMC1, TTC39A, ATF7IP2, SCD5, DLG2, MEMO1, SOX30, PPP1R1C, TBC1D12, NID1, PLXDC1, FOXO4, PAQR7, IQANK1, PKP3, GLDC, ITGB8, RIGI, UNC13C, GAB1, XIRP1, DDX43, G6PD, CD74, SH3GLB2, GPR37, ODAPH, PHKB, TMOD3, CYB5B, LMF2, STARD13, TBL1X, HID1, GRB10, SLC26A8, MKNK1, TEX35, TMEM79, ITGA6, TRIAP1, CAT, HEG1, SERPINB1, DGKA, RNF217, IFITM3, RPS12, CMBL, CYBRD1, P2RX4, KRT15, CDS1, TLN1, XDH, FKBP1A, B4GALT1, SLFN12, FRMD4A, L1CAM, PSORS1C1, ANXA9, ANXA8L1, SMAD3, CAMTA2, PIGB, CXCR2, BSPRY, CHCHD10, C4orf33, CHRM5, UNC13D, CRIP1, INA, ZNF835, SNPH, PRXL2C, BTG4, MAPK3, GRHL3, C2, DHRS7, EVPL, LRP10, DDX60L, TTC23L, COX14, FES, IHO1, PLK5, ARHGAP32, UTS2, BMP8B, EIF2AK4, VAMP8, RERG, ATP5MK, ENTREP3, DRAM1, RHPN2, C2CD2, C6orf89, PELI3, ABCD1, IL10RB, AHR, HYKK, ATP5MGL, SYTL3, NEIL1, CXCL16, RHBDD2, MIEN1, PIGBOS1, ADGRE1, DIPK1A, GATA3, RGS10, CPA5, CLN3, PNCK, COL9A3, GJC2, ANKRD33B, RASA2, TET2, TJP2, POLR2J3, RTL8C, CELA1, TP53INP2, IL23R, MGST3, KLRF1, BTBD16, MINK1, PJVK, ICA1, ADGRF4, RALBP1, CSF2RA, PTPRM, CAPN12, RALGAPA2, A2ML1, LIMS2, FAT2, SPAG6, LCNL1, PLA2G4F, PLET1, CCDC28A, APH1B, SLC39A11, SHCBP1L, NIM1K, FERMT1, LPXN, A4GALT, NFATC2, WNT5B, PIP4K2A, CLEC20A, ARL10, ACTR3C, PPP1R9B, SAMD10, CRYBG1, FCRLB, TMEM52B, EGFR, SLCO3A1, CISH, MAGEA10, RXRA, ACCS, EGLN3, ZNF575, RBP7, LATS2, PRAMEF18, PAK6, ARPC1A, DAPL1, NDUFS5, OVCH2, MSRB2, HSBP1L1, SMIM22, STXBP2, MISP, CA5A, LAMC2, SLC9A7, MYO1C, PPP1R27, LPCAT3, SERPINB8, NPC2, SPON2, FHL2, CHCT1, ARID5B, RAB19, HACD4, ITGA5, KLRD1, DAPP1, GPRC5A, GSTM3, ELOVL5, TMEM150A, EAF2, KCNJ5, ZSWIM7, PPARA, CCDC106, TRIM66, MYADM, STAG3, ZNF385A, EPPK1, MED12, RPS15A, MAGEA12, PLA2G10, ADAP2, ACOT1, HSPA2, C11orf52, PRKAR1B, RIN2, REEP3, MYO16, CDC42, FRK, PLEKHF2, ZC2HC1A, TLX3, PAGE2, SYT15, RFX7, MSANTD3, SGPP1, CFAP47, CAPN2, SSH3, OST4, FOSB, TREML1, COMMD3, TMEM232, SPTAN1, GSTK1, ERAP2, MAGEA8, RYK, PRDX5, CA12, MACC1, ALAD, TNFAIP1, SACK1H, TRIM16, RASAL2, PIH1D1, PNPO, MYL9, SLC66A3, ALS2CL, CHCHD5, C19orf33, LRRC74B, RHEX, LRCH1, NMNAT1, RAB31, GAL3ST4, DHRSX, KRT19, SCARA3, LRMDA, DHRS1, MYL5, LAMA5, ARHGEF18, TMEM41A, AP5B1, ACSL1, OR5P3, CMPK2, UBASH3B, RPS6KA4, SEPTIN14, P4HA3, ALDH3B1, RBPMS, MBOAT7, RAPSN, SLC2A14, GARIN1A, MSI2, SLC60A2, GJA5, ARHGAP21, NUDT19, LYSMD2, TMEM40, SDCCAG8, CATSPERT, FXYD4, USP40, INAVA, PYGL, PPME1, LHX1, ISG15, FSCN2, GCOM1, ST14, CDC42BPA, SPMAP2L, CDO1, ARHGAP23, LAMA1, MAGIX, TACC1, ANKRD6, PNPLA6, ICA1L, ARHGDIB, ARHGEF17, CFAP300, RPS10, SKP2, IMPG2, RHOD, ZNF512B, FOXD2, TLR7, DCTN1, TEX9, CDH23, LAMB4, MAGEB16, CARD10, SVIL, NMI, PKP2, OGFR, TM7SF3, RIT2, HOXC13, FAP, ATMIN, CYSTM1, IL5RA, CYRIB, SH3RF2, MARCHF9, EID2, IGF2, UNC93B1, RNPEPL1, AP1M2, MYD88

Column: mmc6.xlsx-Sheet1-Table_S6_TSC_clusters_10-12_key_markers_Venn_diagram_results_related_to_Figure_3
Genes (1021): GAS6, ZDHHC17, CDH18, POR, PPM1H, URB2, CCNH, ATXN3, URI1, SYNJ1, HELZ, IMPA2, MBTPS2, IFT38, SCFD2, HILPDA, RBBP7, SUMF1, RABEPK, EZH1, OR8G5, HLA-E, ERMARD, WASF2, ZIM2, RPL5, CEMIP2, MTF1, POLK, MT-ND5, MGAT4C, LMBRD2, MSX2, CHRNA5, ARNT, RPIA, L2HGDH, RRP7A, CREM, BAG5, ZNF528, BRF1, RNF213, WDR18, ZNF723, EZH2, PARD6B, WEE1, FAM184A, USP25, SNX13, KCNQ1, MDFI, DHODH, KCNJ6, BANP, LDAH, ECH1, FLAD1, PPM1L, IL1R1, OR2F1, TCAF1, BZW2, DCAF5, SMPD4, RTN4IP1, MED15, PAPLN, LIPH, MAPKBP1, SLC44A5, ZNF888, ZNF566, ARF5, BCOR, TAF1D, RASSF3, PSPC1, BBX, DDB1, ICOSLG, ANKH, ZNF37A, TC2N, P2RY12, DNA2, TSPAN8, USHBP1, RNF157, CCR7, KLRC1, SLC5A3, ZNF229, ALDH7A1, MS4A15, CLEC1A, CCSAP, PLXND1, KIAA1549, RFX2, EXTL2, PSME1, UBAC2, ZNF878, ZNF175, CAPN6, TTLL5, PPP2R5C, ZNF680, TARBP1, MT-ND4, SEPTIN11, CCDC169, SLC5A5, ERRFI1, SCAPER, TRIM56, ELF5, SLC35E3, NRDE2, GPX4, NUP155, ZNF808, PUDP, HMOX1, SGF29, C1orf159, ZSCAN1, SORT1, RALGAPA1, XYLB, ZXDA, GRAMD4, B3GALT6, SLC41A3, AXIN2, DCP1A, C7orf33, DENND4A, GALK2, JAG2, NOL10, ECHS1, ZNF341, CTU1, ZFHX3, CATSPERB, FBXO22, RILPL2, CDC14B, TINAGL1, SEC22A, NBPF20, GCFC2, CORIN, TTI1, AFTPH, MT-ND3, GPR78, GNL3, GLE1, TLE3, VPS13B, LSM12, ELMO1, EFHD2, HSD17B10, MLLT1, PUM1, IFFO2, CENATAC, SYNE2, PCCB, COPG2, TBC1D5, CLEC2D, KANTR, SPEN, PPP1R36, PSAP, NRP1, MTCP1, RBM22, MED28, CAV2, ZNF728, MRPS27, DLST, CTNNB1, REV3L, DDX59, CAPN7, ZBTB25, DLL4, RPS29, GNPNAT1, R3HDM4, CEPT1, GPC1, ITFG2, MED4, IRF8, PAX4, ABCC9, ZNF208, EXD2, CEBPA, ZNF76, NUDCD3, IL27, RPS8, PCDHGB5, SLC35B4, B4GALT3, PPM1F, STXBP5, UFL1, PMVK, HCLS1, R3HDM2, HERC5, EFCAB12, PER2, ZYG11B, CBX4, XPA, MECR, CBX3, PEAK1, STX6, MYOCOS, RPL23A, VPS35, CILK1, SAA2, PICALM, TFEB, CFAP44, TMEM209, RPL13, H3C8, TBX18, CALHM2, ZNF540, USP53, NLRP14, MNAT1, ZNF436, CAMSAP2, ZNF331, TUBGCP4, TRPC4AP, DLG5, NFE2L3, ZNF786, NEK9, NPAT, COBL, GBP1, LSM14A, AGFG1, TOR1AIP2, PDS5B, DENND4C, SMARCA2, POMT1, RBMXL1, RPS6, AK2, SMC5, TENT4A, EPHB3, ZNF799, ARHGAP45, BAHD1, FANCE, ERO1B, XYLT1, SLC25A26, SAYSD1, ATIC, TAFA2, DYM, ZNF593, SPAG17, USE1, GXYLT1, STKLD1, MAP3K1, FAM156A, LRP1, FBXL4, CDC42EP1, RYR3, C1orf174, SMURF1, BRWD1, CHM, MBD2, PDIA5, FAM9C, CERS5, EML5, TIMM9, SYCP2L, PUM2, CEP295, TRHDE, CFAP74, GOLGA4, ZNF800, RAC3, CRLF1, FAM120B, TRIM33, GHR, SYT7, PPIL6, C19orf44, APOOL, MCCC2, KCNK2, TRIM6, CHPT1, SBNO1, THAP3, TSC22D1, ZNF492, DENND1A, PSEN1, ST8SIA6, RNF149, NOXRED1, MTAP, SMG7, JPT2, TEAD3, ERLIN1, HSPBAP1, CLEC12A, RRM2, ZNF823, KATNA1, CEP20, GOPC, GMDS, SIGLEC6, CHST14, BAHCC1, COA7, CDC50B, MRPS18B, SNX10, IGF2BP3, ZNF750, TMC3, BORCS7, ITPKA, DRC8, UBE2G1, BLTP3B, B3GNT5, CPOX, SAMD8, MAST2, ZFYVE19, SMAGP, GINM1, PRKCH, DUSP5, DSEL, MPP7, PXMP4, HSPB9, RPL18, SCART1, ZNF816-ZNF321P, GPR32, MLH3, EEF1AKMT4, ADGRA3, SLC49A4, GNE, USP10, ZNF732, SIRPA, SEMA4C, DCAF4, SLC25A13, PLEKHF1, ETV5, SNTB2, APBB1IP, TRIP11, ZBTB10, MT-CO1, ZNF560, PIK3CB, ZNF667, ZNF98, FMR1, FOXK2, IFT74, ZNF567, NET1, SPG21, TTC27, COPZ1, DCXR, MRLN, UBE4B, RAD23A, DLX5, GOLM2, ATR, DNM2, BRCC3, GTPBP10, WDR91, SP3, XRCC3, REEP6, USP49, UBE2H, SLC39A9, NAA25, CELSR1, TTC7B, ZNF697, SUZ12, TRMT11, CTXND2, TEX52, NOL8, ANKMY2, ZNF789, DSC1, MYCBP2, PFKFB4, GPR146, ZRANB3, OSGEPL1, EMG1, ARHGAP31, ADGRG5, BCL6, ANKMY1, PPP1R21, INTS7, VPS50, GPC5, FYCO1, SLC30A5, PHF13, TRPC1, RPS10-NUDT3, SLC7A6, EED, FAM76A, QRSL1, KLF10, MMS22L, ERO1A, BEX4, SNUPN, METTL6, MYCN, PHF11, LGALS8, SND1, PYURF, CDK17, STC2, FOXC1, FUT8, RCL1, TRIM5, TPTE, MT-ND1, SMIM8, ZNF217, ZNF676, CCDC126, ISYNA1, SEPTIN12, RNF215, H2BC9, RPS6KA5, SHOX2, DHRS7B, MRPL4, RPS16, DMD, BABAM2, AK7, ZNF716, ACAD9, ACER2, SLC22A31, FARP2, MPHOSPH8, TSPAN9, PHAF1, CAMKK2, TMEM63A, EEF2K, PI4KA, GATB, PUS7, COL21A1, GPSM2, TRIM9, MRPL45, CNOT4, TAF5L, SAMTOR, GSTM5, AEBP2, RASSF7, TBK1, NIN, ACP6, ZNF782, MAGOH, CMPK1, PHKA2, ELP3, TANC2, MAP3K8, H2AJ, MT-ATP8, NLE1, CDKN2A, AHSA1, SLC35D4, C1orf21, PRR3, ATP6V1B2, TNKS2, ARID4A, NCOR2, C2orf72, TMED5, AKR1B1, EPHB4, FAM50B, CMTM3, MAP7D3, TDRP, ZNF790, INO80, FRRS1, FZD10, E2F6, CENPX, CD274, SIM2, TFRC, MTX1, ZNF880, ENTPD2, CHST12, ST8SIA4, ARFGEF2, WDR4, KIAA1217, PLAU, CDKN2C, DIS3L2, DLX3, LRRC1, RPL11, SNX14, KLHL42, NUP85, RIOK1, CEBPZOS, PFKL, SPATA22, PNP, CNOT11, GGCX, RNF169, RPL21, NR2F6, C15orf61, COL16A1, CBL, KCNN4, MRPL52, CTSF, POLR2F, ZDHHC14, RAD51B, PLIN4, SNX27, MT-ND4L, DCBLD1, ZNF595, HTATSF1, CASQ1, NUP153, ENAH, EXOC4, CLMB, ZNF568, TFAP2A, IKZF4, C19orf18, FBXL3, SH2B2, KIAA1328, FOXJ3, IGIP, FRYL, TRAF3, RCOR1, PRPF19, BLCAP, STRIP2, DFFA, LIN9, CDC27, KYAT3, CHRNE, MFSD8, CAV1, CREB3L2, TMEM43, PLCL2, SMCHD1, ELP4, SDF4, IRX4, OR52E4, HP1BP3, RUNX1, SLC22A11, XPR1, PLTP, PALS1, SPINT2, RPS18, ICAM4, MT1A, SYT8, VAV3, ZNF257, MRPL36, ZNF248, ABCC5, ATG7, RSRC1, KRT86, ZNRF1, DEF6, IMP4, CRYBA2, SEPTIN9, PRRT1B, MKRN3, MYO10, MAN2A1, ZNG1A, TAPT1, TRIM4, RAP2C, ENO1, PIP4P1, PEG3, LIN28B, ARL5C, KCNK5, TTC3, IL38, ZNF829, WDR3, EDEM2, VSIR, LARP1B, TRIM24, ZNF451, TNFAIP8, FOXD1, CEP250, KAT6A, ATP1A4, ACSL4, TRPM7, RREB1, TTC13, UGGT2, ESRRG, DLX6, TUT4, IL2RB, NUP58, QTRT1, FAM120AOS, ZNF670, VGLL3, ARL17A, VCF1, SSBP3, AIF1L, MST1, AKNAD1, APC2, GON7, VHL, C10orf71, FAM219A, MAP4K5, MYLK3, ZNF124, CCDC47, HIBADH, SAP130, SLC5A11, HSDL2, PRKRIP1, TENT2, ARHGAP17, TRMT112, BRMS1L, SNAPC1, TMEM44, P2RY13, ATG10, ZNF839, RASGEF1C, STAU1, LRRC39, USP15, NSFL1C, NFX1, CACYBP, RUFY3, UPF1, CMKLR2, C5orf63, VRK1, NAV1, ANXA5, PPARD, GPHN, NEMF, HS3ST3B1, HHEX, QTGAL, TLE2, MYO18A, CTH, NUP37, LYST, WDR89, EFHD1, PIGN, MED12L, ZXDC, MYCBPAP, NBPF15, INTS4, CCDC144A, SLCO4A1, EPS15, SLC8A3, GTF2B, AKR1B15, ZNF407, GOLPH3, ZNF320, ANKRD13C, ERBB3, TBC1D8, FMN1, CNOT6L, TFAP2C, FBXO9, PXDC1, POLR1C, TRAPPC2, ZNG1F, FURIN, CSAD, IGSF10, ZNF726, SASS6, WDFY3, GNAI1, GRHL1, KCNH5, DNAJA3, KMT5C, MCM9, ACACA, TTLL10, MRGPRX1, NEK5, LRTM3, VMA21, RPL9, ZNF285, WDR43, RANBP9, MAPT, MT-CO3, ZNG1B, NUP160, KIAA0232, P2RY14, IMPDH2, AGO1, MT-CO2, SLC29A1, GTF2H1, TNNI2, CHEK2, USP37, PNPLA4, ZBTB40, CYREN, MIXL1, JADE3, RBFOX2, CLMP, PGC, PPIP5K1, NOTUM, OSGEP, MON2, TRMT2A, TMEM38B, RGL1, PDSS2, NCOA1, DEPDC4, GSE1, UVRAG, INSIG1, DCAF10, GRK3, ZNF235, VDAC1, DIMT1, H1-4, FAM194C, KRT23, EPHX4, FAM78A, POP1, SWAP70, NSD3, PAPOLA, TMEM243, L3MBTL2, NUP205, DNAH14, PISD, SNRNP35, NXPH4, SHMT1, CDKAL1, TMEM272, NOP58, DSC2, WHAMM, ZNF570, CRISPLD2, CRYL1, CEP41, ADAMTS6, LRRC58, MPP1, SLC7A6OS, BHLHE41, WDR70, POMT2, MLIP, IRX2, BRD4, RADX, SUCNR1, PLBD1, SASH1, CTNNBL1, VKORC1L1, SLC36A3, MYO9A, NHS, RPL6, CCDC122, HACE1, TSEN2, CCNE1, PIP5K1A, C2orf68, GPR171, ASH1L, NCF4, PARP2, FBF1, NADK2, RPRML, PEF1, ESR2, ZNF736, FNIP2, TLE6, LGR5, ZNF471, GCN1, ARID2, GTF2H3, TMEM154, CBX8, ST7, MAB21L3, ZNF267, NFATC3, SOHLH2, FAM120A, TBC1D4, EIF3D, TMEM168, DCPS, HNRNPR, TLK1, REV1, SEC22B, SEPHS2, CATSPER2, GPATCH2, NT5C3A, EFCAB11, COG6, TBC1D2B, PITPNM2, NGDN, WRNIP1, RGN, RAB40B, DSP, MT-CYB, ROGDI, TGFBR2, ATP13A3, SLC31A2, UHRF2, PCGF6, RTTN, CRADD, ATG14, PIK3C2G, CTDSPL2, EMC1, SOCS6, GIGYF2, ITGA1, GCM1, HIP1R, PRPSAP1, SLC16A3, EFNA1, DDI2, OLA1, MTHFD1L, PRMT3, EIF4B, ZNF506, HIP1, PHC2, EVL, MAP4K2, FAM178B, PTBP3, OR8G1, AADACL2, METTL15, PTK2, TRIM67, PRMT7, GNB1L, ZNF662, CCDC116, RPL13A, DENND2A, GNG12, PRRC2B, OSTF1, DPF3, ANGPT1, SERTAD2, ANPEP, GPR157, JAM3, UHMK1, SLC27A2, GFER, NFRKB, ERMP1, TMED10, MGAT4A, ICAM5, MRTFB, GLOD4, MNX1, TRIT1, ZNF99, CEP68, NPIPB2, MSL2, TOMM20, LMNB1, ATG16L2, TMEM247, EEA1, TUBA8, LGR4, CCDC146
